Paper: PMC4108357
Source: Rummagene, which extracts columns of genes from supplementary tables. Genes are given as human symbols even where the study used another organism, and not in the table's order.

Column: pone.0102866.pdf-2-Codon
Genes (6): GGCT, DOCK11, GGT1, AGT, ITGA2B, GCA
